Paper: PMC7619172
Source: Rummagene, which extracts columns of genes from supplementary tables. Genes are given as human symbols even where the study used another organism, and not in the table's order.

Column: v1.xml-Table_5-Antigen
Genes (11): CDH5, SPN, MRC1, CD86, PTPRC, FCGR1A, CEACAM8, CD34, CD14, FCGR3B, CD163
